Paper: PMC4827226
Source: Rummagene, which extracts columns of genes from supplementary tables. Genes are given as human symbols even where the study used another organism, and not in the table's order.

Column: 13046_2016_Article_339.nxml--Target_gene
Caption: as the key factors mediating EPCs’ homing for tumor neovascularization [25]. To verify whether EphA**1**  The primer sequences of Chemokines used in this articleCXCL1CXCL5CXCL9CXCL10CXCL11CXCL12CXCLl16CCL2/MCP-1CCL20CCL22/MDC
Genes (7): CXCL10, CXCL1, CXCL9, CXCL5, CCL20, CXCL11, CXCL12
